Source: Rummagene, which extracts columns of genes from supplementary tables. Genes are given as human symbols even where the study used another organism, and not in the table's order.

Genes (117): ANAPC2, ATM, ATR, AURKA, AURKB, CCNA1, CCNA2, CCNB1, CCNB2, CCNB3, CCNC, CCND1, CCND2, CCND3, CCNE1, CCNE2, CCNF, CCNG1, CCNG2, CCNH, CCNI, CCNL1, CCNT1, CCNT2, CDC16, CDC20, CDC25A, CDC25B, CDC25C, CDC27, CDC34, CDC37, CDC45, CDC6, CDC7, CDK10, CDK2, CDK3, CDK4, CDK5, CDK5R1, CDK5R2, CDK6, CDK7, CDK8, CDK9, CDKL1, CDKL2, CDKL5, CDKN1A, CDKN1B, CDKN1C, CDKN2A, CDKN2B, CDKN2C, CDKN2D, CDKN3, CDT1, CENPA, CENPB, CENPC, CENPE, CENPF, CENPH, CHEK1, CHEK2, CKS2, E2F1, E2F2, E2F3, E2F4, E2F5, E2F6, EID1, FOS, GAK, GMNN, HIPK2, HUS1, MCM6, MCM7, MCM8, MCM9, MDM2, MKI67, MNAT1, MYC, ORC1, ORC2, ORC3, ORC4, ORC5, ORC6, PCNA, PIN1, PLK1, PLK2, PLK3, PTGIR, PTGIS, RAD1, RAD17, RAD51, RAD52, RAD9A, RB1, RBL1, RBL2, RBP1, RPA3, SKP1, SKP2, TFDP1, TFDP2, TP63, TP73, YWHAZ
Column: 12935_2015_224_MOESM1_ESM.docx-0-IMR-32

Genes (118): ANAPC2, ATM, ATR, AURKA, AURKB, CCNA1, CCNA2, CCNB1, CCNB2, CCNB3, CCNC, CCND1, CCND2, CCND3, CCNE1, CCNE2, CCNF, CCNG1, CCNG2, CCNH, CCNI, CCNL1, CCNT1, CCNT2, CDC16, CDC20, CDC25A, CDC25B, CDC25C, CDC27, CDC34, CDC37, CDC45, CDC6, CDC7, CDK10, CDK2, CDK3, CDK4, CDK5, CDK5R1, CDK5R2, CDK6, CDK7, CDK8, CDK9, CDKL1, CDKL2, CDKL5, CDKN1A, CDKN1B, CDKN1C, CDKN2A, CDKN2B, CDKN2C, CDKN2D, CDKN3, CDT1, CENPA, CENPB, CENPC, CENPE, CENPF, CENPH, CHEK1, CHEK2, CKS2, E2F1, E2F2, E2F3, E2F4, E2F5, E2F6, EID1, FOS, GAK, GMNN, HIPK2, HUS1, MCM6, MCM7, MCM8, MCM9, MDM2, MKI67, MNAT1, MYC, ORC1, ORC2, ORC3, ORC4, ORC5, ORC6, PCNA, PIN1, PLK1, PLK2, PLK3, PTGIR, PTGIS, RAD1, RAD17, RAD51, RAD52, RAD9A, RB1, RBL1, RBL2, RBP1, RPA3, SKP1, SKP2, TFDP1, TFDP2, TP53, TP63, TP73, YWHAZ
Column: 12935_2015_224_MOESM1_ESM.docx-0-NGP

Genes (129): APC2, ATM, ATR, AURKA, AURKB, CCNA1, CCNA2, CCNB1, CCNB2, CCNB3, CCNC, CCND1, CCND2, CCND3, CCNE1, CCNE2, CCNF, CCNG1, CCNG2, CCNH, CCNI, CCNL1, CCNT1, CCNT2, CDC16, CDC20, CDC25A, CDC25B, CDC25C, CDC27, CDC34, CDC37, CDC45, CDC6, CDC7, CDK10, CDK2, CDK3, CDK4, CDK5, CDK5R1, CDK5R2, CDK6, CDK7, CDK8, CDK9, CDKL1, CDKL2, CDKL5, CDKN1A, CDKN1B, CDKN1C, CDKN2A, CDKN2B, CDKN2C, CDKN2D, CDKN3, CDT1, CENPA, CENPB, CENPC, CENPE, CENPF, CENPH, CHEK1, CHEK2, CKS1B, CKS2, E2F1, E2F2, E2F3, E2F4, E2F5, E2F6, EID1, FOS, GAK, GMNN, HIPK2, HUS1, JUN, JUNB, KDM5A, MAD2L1, MAD2L2, MCM10, MCM2, MCM3, MCM3AP, MCM4, MCM5, MCM6, MCM7, MCM8, MCM9, MDM2, MKI67, MNAT1, MYC, ORC1, ORC2, ORC3, ORC4, ORC5, ORC6, PCNA, PIN1, PLK1, PLK2, PTGIR, PTGIS, RAD1, RAD17, RAD51, RAD52, RAD9A, RB1, RBL1, RBL2, RBP1, RPA3, SKP1, SKP2, TFDP1, TFDP2, TP53, TP63, TP73, YWHAZ
Column: 12935_2015_224_MOESM1_ESM.docx-2-Symbol

Genes (9): CCND1, CCNE2, HMBS, HPRT1, SDHA, TBP, TK1, TOP2A, YWHAZ
Column: 12935_2015_224_MOESM1_ESM.docx-3-Table_S4_RT-qPCR_primers

Paper: PMC4518532
